Paper: PMC7177531
Source: Rummagene, which extracts columns of genes from supplementary tables. Genes are given as human symbols even where the study used another organism, and not in the table's order.

Column: ijms-21-02356.nxml--Class
Caption: knockout studies or HDACs, where specific inhibitors already are at hand. As shown in **Table 2**  HDAC isoforms expressed in Tregs promoting/attenuating their function. (C, colitis; CAT, cardiac allograft transplantation; CF, cystic fibrosis; C/JIA, collagen/juvenile-induced arthritis; CLP, cecal ligation and puncture; MCAO, mouse transient middle cerebral artery occlusion.)HDAC1nucleusnucleus/cytosolHDAC5HDAC6SIRT1cytosolmitoHDAC11
Genes (9): HDAC7, SIRT3, HDAC3, HDAC9, HDAC8, HDAC10, SIRT4, SIRT2, HDAC2

Column: ijms-21-02356.nxml--Isoform
Genes (5): HDAC11, HDAC6, HDAC1, SIRT1, HDAC5
